Paper: PMC12238425
Source: Rummagene, which extracts columns of genes from supplementary tables. Genes are given as human symbols even where the study used another organism, and not in the table's order.

Column: 41467_2025_Article_61590.nxml-Table_1-Gene
Genes (7): MKI67, CDH1, HGF, IL6, GAPDH, COL1A1, VEGFA

Column: 41467_2025_61590_MOESM3_ESM.xlsx-Figure_4-Group_2; 41467_2025_61590_MOESM3_ESM.xlsx-Figure_5-Group_2; 41467_2025_61590_MOESM3_ESM.xlsx-Supplementary_Fig_1-Group_2
Genes (5): EXOSC6, EXOSC2, EXOSC1, MRPL28, EXOSC8
